Source: Rummagene, which extracts columns of genes from supplementary tables. Genes are given as human symbols even where the study used another organism, and not in the table's order.

Genes (16): HNF1B EIF1AY RPS4Y1 CDCA2 DDX3Y KDM5D UTY AZGP1 FOXA2 SOX2 CD276 USP9Y ZFY HNF4A CXCL3 TCF21
Column: v1.xml-Table_3-TCGA-BRCA; v1.xml-Table_3-Overall_Cancer

Genes (16): EIF1AY HGD PEBP4 RPS4Y1 USP9Y SAA1 DDX3Y HOXD11 FGA SOX2 ANTKMT ZFY CDCA2 KDM5D HOXD9 UTY
Column: v1.xml-Table_3-Unnamed_3; v1.xml-Table_3-Unnamed_4

Paper: PMC7799442
